Paper: PMC9497457
Gene lists read by software from the paper's tables and supplementary files (Rummagene). Names were converted to human gene symbols, whatever the organism studied; row order is not kept.

Column: Table_2.xlsx-Sheet1-m5C_regulator
Caption: data, 14 m5C regulators were identified, including ten writers, three erasers, and one reader (**Supplementary Table 2**)  Click here for additional data file
Genes (14): TET3, DNMT1, TET1, NSUN4, NSUN6, DNMT3B, NSUN2, TET2, DNMT3A, NSUN3, ALYREF, NSUN5, NSUN7, NOP2

Column: Table_1.xlsx-Sheet1-m6A_regulator
Caption: studies, 26 m6A regulators were identified, including nine writers, three erasers, and fourteen readers (**Supplementary Table 1**)  Click here for additional data file
Genes (26): ALKBH1, RBMX, METTL16, METTL14, VIRMA, YTHDF3, LRPPRC, HNRNPA2B1, YTHDC2, FTO, IGF2BP2, ELAVL1, YTHDC1, IGF2BP3, ALKBH5, FMR1, IGF2BP1, YTHDF1, RBM15, HNRNPC, CBLL1, YTHDF2, RBM15B, METTL3, ZC3H13, WTAP
